Paper: PMC12145427
Source: Rummagene, which extracts columns of genes from supplementary tables. Genes are given as human symbols even where the study used another organism, and not in the table's order.

Column: 41536_2025_Article_416.nxml-Table_1-Antigen_primary
Genes (5): AIF1, CD68, NPY, TRPV1, UCHL1
